Paper: PMC6327229
Gene lists read by software from the paper's tables and supplementary files (Rummagene). Names were converted to human gene symbols, whatever the organism studied; row order is not kept.

Column: izy330.nxml--Chr
Caption: revealed several novel, potential interactions between gene promoters and DNA REs within these loci (**Table 1**)  Candidate Genes Linked To IBD-Associated SNPs, Identified Via The Capture Hi-C Plotter (CHiCP) (https://www.chicp.org/). aConfirmed by 4C-seq in (97)MXD3TNFAIP3AKNAFOSCEBPB
Genes (11): RGS14 TNFSF8 LMAN2 PRR7 SLC34A1 NEK9 TMED10 DOK3 DBN1 IFNGR1 DDX41

Column: izy330.nxml--Interacting_Gene_Promoters
Genes (5): FOS TNFAIP3 MXD3 AKNA CEBPB
